Source: Rummagene, which extracts columns of genes from supplementary tables. Genes are given as human symbols even where the study used another organism, and not in the table's order.

Genes (5): ADAMTS5 FADD MMP13 TNFRSF1A TRADD
Column: fbioe-08-00468.nxml--Gene
Caption: The LLLI-modulated expression of genes associated with cell death and destruction is summarized in **Table 1**  Summary of gene expression in cultured chondrocytes under the regulation of IL-1β and LLLI∗ADAMTS5Cas-3FADDMMP-13TNF-αTNFR1TRADD

Paper: PMC7272569
